Gene lists read by software from the paper's tables and supplementary files (Rummagene). Names were converted to human gene symbols, whatever the organism studied; row order is not kept.

Genes (1069): ALOXE3, ZNF582, WNT5A, CALB1, PRKCQ, CCR1, GLIPR2, EPS8L1, ZCWPW1, RAB34, PPARG, SRPX, ZNF791, SLC47A1, SLC52A3, CEACAM5, FOXO3B, MIS18A, PIKFYVE, RAC2, BTG2, SHB, PIK3R1, ZIK1, NET1, DHCR7, C2orf72, ZGLP1, DOK4, PLAGL1, SPMIP4, TMPRSS11E, TCN1, ACSL4, RNASE1, NRG2, CPA4, GNA15, LYPD1, ITPKB, COL18A1, HLA-DMB, SGK1, NYNRIN, ARTN, GRB10, SPATC1L, TGFBR2, INO80D, LTBP4, IQCJ-SCHIP1, AMN, RAVER1, CAVIN2, BPIFB1, FOSB, CPNE7, ROBO3, MOSPD2, TP53I11, FOXB1, KIAA1549L, TMEM106A, RNF182, PLCL1, CREB5, RAB2A, ACOT1, ANK1, CEACAM6, ZDHHC1, DUSP2, COL15A1, STOML2, ERN2, ARHGAP40, CYP1A1, PDZK1, RGS2, VNN1, GATD3, MSLN, ANO8, SLC29A2, PCDHA12, BMP6, LEMD1, OR14J1, MAG, ARHGAP25, PLEKHA7, SYTL2, CCDC106, CD72, HPSE2, TCF7L1, RAP1GAP, STXBP1, DUS4L, DENND2A, PLCD4, ITGAM, BACH2, EPB41L2, XK, LAMA3, ESPN, STMND1, APLP1, RNF223, RCAN1, ADGRF4, CCDC34, ANKRD18A, TENT5A, GNAI1, PCMT1, LHX4, PSG9, RBP1, SHF, PYCR1, MGP, KLF6, KEAP1, SOX18, PDLIM3, GRINA, FSD1, EFNB1, XRRA1, CLMP, CAGE1, FUOM, PAIP2B, LENG9, CSF1R, NHS, SERPINB7, MC1R, TOMM5, GMPR, PLCE1, UBE2E2, ZNF804A, SERPINB13, CRTC1, FGFR2, FAM81A, SPTLC3, PTCH1, EIF4B, PCMTD1, AMY2B, SLC38A9, COL5A1, PAK1, ZNF487, NT5E, KCNMA1, SOX15, PODXL, CTC1, TMEM8B, TSPAN5, DAB2, RASGEF1C, FOXF2, CPM, CCDC110, PLCG2, PCDH8, CST6, FBP1, TNFSF15, SPDEF, KLF17, MAP2, RASIP1, LOC102724594, PLAU, ZNF311, CLTA, CRLF1, MTCL1, SLC39A10, POFUT2, KRT20, BDP1, CEBPD, UNC5A, TRIM23, DCBLD1, SYNE3, FAM187A, ATP10A, BPGM, MAPK12, LMO1, THSD7A, COL4A3, CCRL2, CCN3, RAPGEF4, ARHGEF28, TOP1MT, ABCA1, AK5, FBXL12, CDK14, PDE7A, GOPC, PKP1, HS3ST3B1, SPIRE1, ARHGAP30, BACE2, GPR39, FOXC1, HSPA13, DLX2, BRWD3, PYCR3, U2AF1, MFGE8, WDR27, PSG1, AQP5, CEP43, TRAK1, XDH, SOCS1, ARHGAP12, URB1, TCEA1, ERVV-2, ALPK2, TUBA4A, HMGN1, GJD3, STAC2, RBM24, EMILIN2, OR7C2, ANXA8L1, APOO, ABLIM3, TSPAN1, ANGPTL6, SERPINB8, HSPA4L, C1QL2, CCDC107, RPE, NR2F2, TIPE3, ARAP3, COL4A4, SUSD2, NCOA7, TYK2, CLDN11, ALPP, SERPINF2, IPCEF1, USP16, FOXN2, SPNS2, NIPAL2, SLITRK6, CEP128, DMRTA2, ARHGEF9, VSNL1, PSMG1, INPP5F, LOC730098, NEO1, GAS6, MDFI, CACNA2D3, MYL9, SLC6A2, STAT6, GBA2, MIA, CHD9NB, ZNF846, PWWP3B, BHMT2, SERPINB2, SEMA5B, RNF128, CX3CR1, SATB2, CDC37, ERC1, NEK3, NR4A1, DDO, LYPD3, NR4A2, PSG4, DRD2, TLN1, SEC61G, B3GNT3, PCSK5, LYPLA1, GLYATL2, FRRS1, ARHGEF4, WASHC5, H1-0, SRRM3, SYNE4, HORMAD1, PCDHGB1, DUSP1, DNMT1, ARHGAP28, BMP2, DONSON, KLK7, SLC25A51, CACHD1, GABRP, OLFM2, CBR3, HMGCS1, SNCG, NUPR2, AIFM3, LY6D, ARID3B, GNG11, LOXL1, ZCCHC7, STRA6, SLC9A2, PFN2, BIN2, ROR1, CPNE3, IL1R2, CCDC160, RUNX2, HSPA12A, KRT6B, RALGDS, FUT8, HSPA1B, CFAP298, HINT2, FOS, SOX11, PPAN, A1BG, NEK9, BMP4, ARID3C, PCK2, ELOVL6, SLC15A1, CHERP, IFT74, PPP1R1B, ZNF517, RIPOR3, RFX3, TGFBR1, ITGB2, MTFR1, SAA2, CEP126, DYRK4, EVPLL, SACS, FRMD3, KLK9, F3, S100A5, SERPINE2, MOCS1, WSCD1, DPYSL5, RNF122, HES4, SQLE, EVI2B, SIAE, NUAK2, GAL, PGM5, PIN1, CD274, LOC102724200, CDKN2D, NPBWR1, AGAP2, LTBP2, IGFBPL1, TMEM171, TPP1, PTPRG, NPNT, MRPL2, WNK4, PSORS1C2, APBA1, CLHC1, DRD4, CYP7B1, EXT1, RNF222, CD7, SCNN1D, FRMPD2, EGR2, DEGS1, ILF3, RAP2B, STON2, TMEM100, KLK10, ARMCX5-GPRASP2, HERC5, PRRT2, FOXA3, RHOBTB1, IL11RA, ICAM1, PTGER1, HEG1, MYO7B, APCDD1, JPH2, CHAF1B, IQANK1, DNAH2, NCF4, ETS1, SARAF, PRR5L, MGLL, SPMIP1, CYP2S1, SERPINA3, LRAT, ACSL6, ROS1, PCDHAC2, MAL, PTPN13, DYSF, RIBC2, CD70, SLURP2, CENPV, MOGAT2, FSTL4, PTGS1, FAR2, KCNK2, SCN1B, RXFP1, CD180, ADAM32, CNNM1, DCAF4L2, SGPP2, HOXA7, PEG10, RAI14, GRAMD1B, DPYD, GPNMB, ZNF467, PDP1, LTB4R2, CD22, HES2, OLR1, SYT6, COL9A2, SLC12A7, CYP4F11, TMEM117, VAV1, KCTD14, PIR, IGFBP3, HOXA6, PRSS12, UST, NEFH, TMEM135, UPK3BL2, ATP2B4, LPAR3, FOXD2, NFIB, ZNF789, FGF2, LDHB, EPB41L4A, SAA4, PTTG1IP, TLR7, RGP1, FBN3, PPP1R14C, CACNA1D, TNFSF9, EIF3G, PLSCR4, CLCA2, SHROOM1, PLEKHG4B, FLG, SLC16A2, CFH, RAB7B, TRPC1, PTGIS, NLRX1, GGH, BCAP29, DIP2C, TMEM63C, ASPHD2, MAP3K12, ACOX1, PTPRS, OPN3, TGFB3, SEC24D, IMMP1L, CNIH2, POLR1E, SLC26A4, SMARCA4, RFX2, SYTL5, SUGCT, LRCH2, EXOSC3, MYLK, DUS4L-BCAP29, DGAT1, TUSC3, PPAN-P2RY11, SLC18B1, SPOCD1, SYT1, AOC3, ACP5, CEACAM1, TNFRSF10C, CD34, DUSP6, JUN, CFAP70, ATOH8, PTPRM, PSTPIP2, HMCN2, OPRK1, POU5F1, MARVELD1, DNAJA4, SIRPA, PCDHGA7, SYT14, TGFBI, LY6L, SIX2, B4GALT6, PBXIP1, MUC20, SP8, DGKA, ARRDC3, KRT6A, S1PR2, IDH1, MACROH2A2, KCNS1, KRT13, FOLR1, SRPK3, SPAG8, SLC6A12, NBPF4, ITGA5, AP5B1, MCAM, PADI3, SORD, DYNC2H1, C8orf82, G6PD, FGFBP1, FGG, FBXO32, CHST6, DNM3, ZFYVE28, MAFB, C15orf62, TFEB, PAX6, GRAMD1C, PCNT, PDK2, ZNF578, BBS7, UBE2O, HSD17B1, TF, GATB, LIMS2, ARHGAP39, DNER, P3H2, FAM169A, SGTB, SLC48A1, CXCL17, TRAPPC9, NFAM1, ISYNA1, KRT75, FAM171A2, IGFBP5, POU6F1, CLSTN2, GREM1, GLYATL1, MYADM, SPRED3, HOGA1, ZHX1-C8orf76, MAMLD1, TRMT10B, GALM, XIRP1, CD84, FAP, ITGA1, MAML2, CHI3L1, TGS1, LPP, KCNC3, ADAMTS13, RASD2, MXD4, REEP6, IFI27, SCGB2A2, SOCS3, P2RY11, SLX9, FGB, ARL14EP, NPY1R, ZFHX3, SFRP1, SLC10A7, MEF2C, RECK, CITED4, SERINC5, PRRG1, LOC102724560, LONRF3, LTB4R, PREX1, CLIC5, CARF, MAPK11, VEPH1, L1CAM, WNT3, RABGAP1L, SLC44A2, PLAAT2, SERPINB3, LHFPL6, EPHB6, DHRS7, NKD1, DPYSL2, TVP23C-CDRT4, SAMD4A, PDE9A, FTHL17, TMEM240, BMPR1B, ASRGL1, CRACD, SCHIP1, COL13A1, FAM131C, CRISP3, CYBB, KDR, ART4, KRI1, ABI2, CFAP45, SHFL, ATP2C2, GPRC5C, EFR3A, JAK3, FHL1, ANKRA2, CES3, BAG2, SLC30A4, SUN3, TRIM68, DSC3, PIGO, CPED1, LMTK1, SDCBP, CORO1A, BSND, CYP51A1, MT1F, BHLHE40, PCDHB9, PCDHA1, ZFP36, ARSI, CHI3L2, NPR1, MAGEB2, GALNT14, GALT, MAP3K7CL, TEKT2, PLXNA2, NRGN, STRIP2, TP53I3, CA2, ZNF34, RASA4, CHST9, CD83, MCCC1, FANCG, TUB, ZNF233, BCAS3, KIRREL1, L3MBTL4, QTRT1, CDH5, ITGBL1, IL33R, MAPK8IP2, RHOF, LOC128031833, UMODL1, CRYAB, RASAL1, LAMB1, PLBD1, IFI16, EPHX2, FAM219A, TCEAL8, FAIM2, TRIM29, APOC1, SLC25A18, THEMIS2, IGFL1, XAGE2, BTC, TNS3, KLHL30, OLFM4, M1AP, AP1M2, PNPLA4, PCDHAC1, ZNF439, TMEM255B, PCTP, CAPN14, MAGED1, RIDA, CLU, NT5DC4, SCUBE3, ARHGAP6, WNT3A, SYBU, PLXDC2, CR2, SULT1A4, EGR1, ACAP1, HCN4, PDE1C, TRIM17, COL4A1, NTN1, ACP7, MRPL4, C2CD4A, ZNF283, IZUMO1, GPR63, MMP16, PKDCC, LYPD5, MICALL2, TENM1, TMEM64, ZDHHC2, HSPA1A, SAA1, NCMAP, TRPS1, GPR12, CP, RTP4, NOTCH2NLC, CCDC33, AKR1C3, SERPINH1, DEPTOR, PLXNA4, DHRS2, RGMA, SLC25A25, ALOX15, PLXND1, ANXA9, FAM133A, PCDHB13, IFNAR2, P2RX5, B3GALT5, SLC39A4, BAG4, PLEKHG6, TMEM97, PCDHGB5, VASH1, DCTN3, A2M, ATF3, LAMA4, PLA2G4F, CALB2, TOX, NCCRP1, RUSC2, IGFN1, ADRA1D, OXGR1, ALG10, FOXJ1, PSG8, BBC3, CYP4F12, KCNS3, SPTSSB, PRSS3, NDRG4, PAX7, ETNK1, NSMAF, SCIN, CRHR1, DNAAF2, DOCK2, ITGB3, SOSTDC1, CA11, RRP36, LYPD6B, BTBD8, FADS1, SEMA7A, KCNN1, TRIB1, LANCL3, GRHPR, ZBTB5, ICAM3, HEPHL1, ACLY, DDA1, MELTF, PSG5, CYP4Z1, SCAMP1, CTAGE9, SIRPB2, FAM25A, IGFBP6, UPB1, GRIN3B, CHCHD7, SLC2A11, FGFBP3, BCL11A, SNTB1, TMEM156, SETBP1, YBEY, TMEM92, IL12A, C1QTNF2, SLC2A13, H4C8, ADRA2B, STARD13, CREB3, ENTPD2, MAP7D2, S100A8, EPHB1, HCAR1, SERPINB4, LRRC55, FBXO2, NFATC1, NEDD9, SMARCD3, DERL3, HCFC1R1, PDGFD, PSD3, ABCG1, DMRTA1, MYC, MT1X, ALDH6A1, NNMT, ID4, SIRPB1, HOMER3, FDX2, CCL2, MYO7A, ALDH1A1, CYP2E1, PNRC1, RADX, TENM2, EVA1C, C11orf71, SOX9, GREB1L, TSSK6, ALDH3A1, NRP1, SIRPG, CNKSR2, PCDHA3, VWA2, E2F5, TPM2, CAPG, CYYR1, SLC4A8, LHX1, HCAR2, CILP2, UBXN2B, PGLYRP3, NLN, PDE4D, INHBA, MMP24, BNC2, GFI1, LDHD, IGF1R, ARHGEF25, NR3C2, HSF1, HSPG2, BMP5, LIME1, SLC45A3, CISH, TUBB4A, CNKSR3, VWA5A, SH3BGRL, LGALS1, HLA-DMA, KRT78, THEM6, ETV1, ANKRD34B, SLC27A2, MMP19, IGFBP4, ZNF623, UBL5, FN3K, POGLUT3, OLFML3, TNFRSF21, PALLD, ACVR2B, SYT8, KCNC4, TBATA, TSPAN31, IFITM10, ILDR1, KIF26B, CALHM6, VSIG10L, TESK1, MAP1A, PLEKHH1, ZDHHC14, CA9, EXTL1, SULT1E1, NAGS, PARP10, BCAS1, HYAL3, PCDHA11, PCDHB8, ZNF700, PGBD5, CYP4F3, MUCL1, MMRN2, LAT, MRC2, GABRE, ABCC4, SCRN1, ZNF441, LRRCC1, SCARF2, S100A3, CLCF1, DNAJC15, ATG4D, GALNT12, ANKRD35, MPC1, MPI, CLDN1, VANGL2, ELAPOR1, CCDC3, PBDC1, CXCL2, HACL2, ZNF260
Column: Table_1.xlsx-DEGs-ensembl_gene_id
Caption: sequencing in 468’P and 468’R cells. We used the ranked differentially expressed genes ( **Supplementary Table 1**)  Differentially expressed genes and GSEA of 468’R vs. 468’P  Click here for additional data file

Genes (1068): ZNF789, SP8, LRAT, BAG4, SLC39A4, LTBP2, ALDH3A1, LMTK1, SCARF2, NSMAF, SLC12A7, SERINC5, PODXL, SOX18, KRT13, DDA1, DNAJA4, CRHR1, CYP51A1, ZFYVE28, MICALL2, PPAN, BNC2, CFAP70, TP53I11, GPNMB, VASH1, HCAR1, DEGS1, RHOF, BTBD8, GNA15, CD34, SERPINB7, OR14J1, CRTC1, MAP3K7CL, S1PR2, XK, DUSP1, SLC45A3, SACS, MAG, UMODL1, MPI, ZNF467, RGS2, ZNF283, TRMT10B, MUCL1, BTC, FBXO2, MAL, SH3BGRL, ARSI, MFGE8, KIAA1549L, FUT8, GAL, ZFHX3, RIDA, SNCG, KRI1, PIR, NR4A1, HSPA1A, TNFRSF10C, ANK1, TUB, SLC25A18, HORMAD1, NCCRP1, CRISP3, SERPINA3, ARAP3, PCMTD1, APOC1, CAPG, ZHX1-C8orf76, TGS1, KCNS1, KCNC4, ZNF791, FGB, MIS18A, EFNB1, MGLL, LY6L, CRLF1, KIF26B, LYPD1, EXTL1, STARD13, CD180, RBM24, CORO1A, ZFP36, ARL14EP, SLC2A11, GGH, SEMA5B, BIN2, NPR1, HMGN1, CCN3, TENM2, XRRA1, CD84, CEACAM1, TMEM135, NEO1, PLAAT2, PCSK5, LANCL3, CCDC107, INO80D, PLEKHG4B, ZNF439, TRAK1, UPK3BL2, CTC1, ICAM1, FOXO3B, CCDC3, DLX2, MXD4, DRD2, PLAU, SRPK3, PLXND1, COL13A1, PPIAP59, P2RY11, MAP1A, FGG, PEG10, TEKT2, ISYNA1, ID4, VAV1, WNK4, TENT5A, PSTPIP2, LY6D, PGBD5, SPDEF, NFIB, POU5F1, TRPS1, AIFM3, ATF3, TRPC1, OXGR1, LYPD6B, HSPA12A, TSPAN5, DPYD, ZIK1, ELAPOR1, CLDN11, FRMPD2, ATP2B4, HINT2, TMEM97, GPR12, GLIPR2, PIGO, PLXNA4, RNF222, RADX, GJD3, CAVIN2, NEDD9, SLC29A2, HCN4, GABRP, SPAG8, TCEA1, TMEM100, SCN1B, P2RX5, COL15A1, PDP1, KCTD14, SLC52A3, ARHGEF28, ZNF578, MT1F, PLAGL1, ELOVL6, CCL2, KRT6A, ACSL4, EXT1, TMEM171, PAX6, IPCEF1, ENTPD2, FUOM, DUS4L-BCAP29, LAMB1, TMEM240, KLHL30, LDHB, NLN, CLU, PLBD1, C1QL2, FOXC1, DCBLD1, BRWD3, DNAAF2, RECK, CAGE1, MT1X, COL4A4, PLEKHH1, MELTF, STXBP1, PCTP, MYO7A, SYBU, FAM133A, ROBO3, A2M, ERC1, DUS4L, POU6F1, YBEY, TVP23C-CDRT4, CBR3, PNRC1, CHAF1B, CALB1, AP1M2, CR2, CST6, STRA6, HOGA1, HLA-DMA, TSPAN31, REEP6, SYNE4, ANO8, KLK10, DNMT1, DPYSL2, DUSP2, ITGA1, RAB7B, ROR1, FOXA3, LAMA3, THEM6, ANKRD35, NFATC1, FOLR1, MRPL2, PARP10, BCAS1, LAMA4, RIBC2, TRIM17, KEAP1, PPP1R1B, LTB4R, MAPK12, EMILIN2, ZGLP1, ATG4D, VSNL1, ALPP, PIN1, NRP1, MAP3K12, FGF2, GRHPR, SLC25A51, FHL1, EGR1, DNAH2, C15orf62, TNFSF15, ARHGAP40, MYO7B, SRPX, PTPRM, CHI3L1, CPA4, APLP1, TUSC3, BMP6, TNFSF9, TGFBI, TPP1, OLFM2, FAP, SLC48A1, CDKN2D, WDR27, MAP7D2, ZNF441, USP16, TLR7, NUAK2, BAG2, JUN, COL9A2, DOK4, PDLIM3, SIRPB1, CEACAM5, CNKSR3, HLA-DMB, TBATA, BCAS3, SYT1, VEPH1, OPRK1, INHBA, CEP126, UNC5A, TMEM117, SPRED3, CYP1A1, OR7C2, CXCL2, TBCEL-TECTA, SYT8, NAGS, GAS6, SPATC1L, PKDCC, MAP2, TESK1, NEFH, ACP5, GLYATL2, IGFBP5, AGAP2, ATP10A, PDZK1, SEC61G, CALHM6, DIP2C, SMARCA4, SARAF, PBXIP1, ITGB3, CYP2S1, SULT1A4, NR4A2, RAC2, SERPINH1, FDX2, TP53I3, BHMT2, COL4A1, NPNT, HSPA4L, ZBTB5, JAK3, AOC3, SOSTDC1, ZDHHC1, DYNC2H1, NT5DC4, TUBB4A, BBC3, SPMIP4, PGM5, SATB2, MAMLD1, GPR39, COL5A1, GMPR, L3MBTL4, MYADM, FGFBP3, ADRA2B, APCDD1, ZNF846, SORD, TNS3, ADGRF4, SIX2, H4C8, FAM169A, LOXL1, DGAT1, KCNK2, RNF223, FRRS1, ANKRD18A, HOXA7, EIF3G, FOS, VSIG10L, LOC102724594, LHX1, ABCC4, IDH1, MMRN2, CARF, TIPE3, ETS1, LPAR3, TRIM29, TSPAN1, NR3C2, SAMD4A, UBE2E2, MAGEB2, PRR5L, ACVR2B, ARID3B, NFAM1, CACHD1, ZNF260, WNT3A, RNF128, PRRG1, MYL9, SPNS2, PRSS12, TRAPPC9, PLCE1, HOXA6, NT5E, NKD1, CDK14, PDE9A, LRCH2, IGFBP4, CCRL2, RAP1GAP, CD22, LIME1, NUPR2, BPIFB1, THEMIS2, EGR2, OLFM4, SCHIP1, IFI27, DONSON, CPED1, MRPL4, VWA2, LAT, ERN2, WSCD1, PLEKHG6, DNM3, CNKSR2, SLC10A7, FAM131C, RAB34, SERPINB8, MAPK8IP2, CCDC106, KRT6B, SERPINB2, KRT75, DHCR7, ABCG1, SERPINB4, KCNS3, TPM2, ITGBL1, SFRP1, PADI3, STAC2, SYTL5, ZNF233, MCCC1, NTN1, B3GNT3, CREB5, ALOX15, BACH2, SERPINE2, PDE7A, HSPA13, ZNF34, SOX9, CACNA2D3, CCR1, RUSC2, IGFL1, C2orf72, PTCH1, C8orf82, XIRP1, NPBWR1, CD274, PSG5, FGFBP1, POLR1E, TMEM156, ILF3, PTGS1, URB1, GALNT12, TMEM8B, S100A5, HSD17B1, SULT1E1, PCDHGB1, PLA2G4F, SETBP1, GRAMD1B, PTPN13, ZNF700, FTHL17, ACOX1, STOML2, XDH, PRSS3, FADS1, CHST9, CDC37, RASD2, SYT14, STAT6, FAM171A2, EPB41L4A, LRRCC1, ANXA9, RBP1, CD83, PALLD, CILP2, ABI2, KLF17, RAI14, CA2, PAK1, S100A8, HYAL3, PCDHA3, PTGIS, COL4A3, ZNF311, IFT74, IGFN1, B4GALT6, HMCN2, NDRG4, TOP1MT, STON2, JPH2, SYT6, UBE2O, DNAJC15, PSG9, NR2F2, PLEKHA7, SAA1, COL18A1, TRIB1, PSG1, CLHC1, ZNF804A, L1CAM, BMP5, ACLY, TOX, ETV1, DUSP6, FBP1, TLN1, CFAP298, CHERP, FBXL12, SLC15A1, CEBPD, LEMD1, MGP, ANGPTL6, RAPGEF4, CEACAM6, HPSE2, CLMP, IFITM10, DAB2, POGLUT3, NOTCH2NLC, LYPD3, PTPRG, FAM25A, MOSPD2, IL1R2, PLCG2, ABLIM3, DCAF4L2, SERPINF2, CPNE7, NYNRIN, MYC, ARHGEF25, ABCA1, APOO, ALOXE3, M1AP, F3, SCUBE3, PCDHA12, SCNN1D, HOMER3, SIRPB2, SLC44A2, IGFBP3, MTFR1, HEPHL1, PCDHAC1, RXFP1, EPHB6, GPR63, PDK2, SLC25A25, SLURP2, SLC18B1, PSG4, NEK9, FAIM2, CYP4F12, SERPINB13, GREM1, NHS, CD70, PTGER1, DHFR, ALDH1A1, SGPP2, CLSTN2, C1QTNF2, ARID3C, FBN3, PYCR1, IQCJ-SCHIP1, QTRT1, RAVER1, LDHD, SOCS1, PLXDC2, PYCR3, DGKA, IFNAR2, NPY1R, CRYAB, MACROH2A2, LYPLA1, SLC6A2, ASPHD2, ALG10, ARHGAP6, EVA1C, STMND1, ZNF517, EPHX2, CA11, GOPC, WNT5A, VNN1, GREB1L, ROS1, CNIH2, MPC1, SLITRK6, XAGE2, HACL2, SLC6A12, MMP16, NOX5, PCNT, KLK9, FANCG, BHLHE40, A1BG, CLIC5, KLF6, ADAM32, SCGB2A2, BACE2, PCDHB8, NCF4, TNFRSF21, GNG11, SDCBP, PRRT2, CACNA1D, IGF1R, DPYSL5, ITGA5, LTB4R2, PAX7, FOXD2, GALT, DDO, EPHB1, ARHGAP25, CLCF1, SOCS3, SHFL, KLK7, ACAP1, TYK2, FLG, PGLYRP3, DSC3, SLC47A1, EVPLL, GATD3, HSPG2, ANKRA2, PLSCR4, CENPV, FN3K, CFAP45, CHCHD7, DRD4, HSF1, CES3, INPP5F, SGTB, TCEAL8, MARVELD1, GBA2, MAFB, PDE4D, GALNT14, BBS7, CAPN14, ATP2C2, AK5, SAA2, RASIP1, CCDC33, LTBP4, ZCWPW1, KRT78, RAB2A, CHST6, SUGCT, CREB3, S100A3, LONRF3, ANKRD34B, EIF4B, MDFI, LPP, TF, PIK3R1, TMEM255B, SEMA7A, EXOSC3, SPMIP1, CISH, CA9, RASA4, BDP1, FGFR2, KCNMA1, KIRREL1, ATOH8, ARHGAP12, EFR3A, ZCCHC7, CEP43, SYTL2, PTTG1IP, SCRN1, DMRTA2, HMGCS1, LHFPL6, PPP1R14C, RNASE1, IL33R, IMMP1L, CLTA, NLRX1, KCNN1, LENG9, PPARG, PSG8, ERVV-2, BPGM, CPM, MMP19, RTP4, NEK3, FOXN2, ARHGAP28, H1-0, TGFBR1, MAGED1, ZDHHC14, MOCS1, RNF182, AP5B1, PFN2, EPS8L1, FAM81A, TFEB, PDE1C, CLCA2, TSSK6, CD72, PNPLA4, SLC16A2, BTG2, ITGB2, ZDHHC2, VWA5A, OLFML3, ITPKB, PPAN-P2RY11, ZNF623, SGK1, RGP1, RUNX2, BSND, DCTN3, NIPAL2, ANXA8L1, NCMAP, HERC5, OLR1, CCDC110, RCAN1, ETNK1, HSPA1B, SHF, RALGDS, CD7, TCF7L1, ARHGEF4, SIRPA, PREX1, KDR, ACOT1, CX3CR1, MTCL1, MYLK, WASHC5, ESPN, FOXF2, ICAM3, KCNC3, SRRM3, FOSB, TENM1, ADAMTS13, RIPOR3, IL11RA, FAR2, CRACD, DMRTA1, IGFBPL1, BCAP29, SHB, RPE, CYP7B1, RABGAP1L, RRP36, NRG2, SLC4A8, SPTLC3, CYYR1, MEF2C, RAP2B, IFI16, P3H2, HCAR2, BCL11A, FSTL4, UBL5, CITED4, UPB1, PCDHB13, ILDR1, MRC2, ZNF582, GALM, SPTSSB, SLC30A4, NBPF4, CDH5, SAA4, TGFB3, CCDC160, TMEM63C, CYP4F11, SEC24D, BMP2, RFX3, NCOA7, SPOCD1, CHI3L2, ACSL6, ASRGL1, MAML2, CP, CXCL17, FRMD3, GFI1, PCDHA11, ITGAM, MSLN, CYP4F3, STRIP2, SCAMP1, HES2, APBA1, UBXN2B, VANGL2, DERL3, SLC2A13, PKP1, IGFBP6, TCN1, FBXO32, TRIM23, AKR1C3, PSMG1, NNMT, CYBB, CYP2E1, OPN3, SNTB1, TMEM64, FAM187A, CSF1R, DHRS7, PCDHGB5, LHX4, ZNF487, PLCL1, SLC9A2, FSD1, BMP4, PAIP2B, KRT20, PCDHAC2, IQANK1, RGMA, PCDHGA7, PCDHB9, PCDH8, EVI2B, SLC39A10, HEG1, AMN, POFUT2, SCIN, DEPTOR, ARHGAP30, ALPK2, CPNE3, EPB41L2, SYNE3, GRAMD1C, PTPRS, C11orf71, LRRC55, NRGN, MIA, MOGAT2, RNF122, SERPINB3, DNER, PSORS1C2, PCDHA1, CEP128, MUC20, SUN3, PCMT1, GATB, TUBA4A, AMY2B, AQP5, G6PD, RASGEF1C, MCAM, PCK2, RASAL1, SLC27A2, DENND2A, TGFBR2, CLDN1, DOCK2, ALDH6A1, GLYATL1, U2AF1, MC1R, CTAGE9, THSD7A, SIAE, GRIN3B, TMEM106A, FOXJ1, IZUMO1, TMPRSS11E, PLCD4, WNT3, LIMS2, GNAI1, ARRDC3, GPRC5C, PWWP3B, HES4, HCFC1R1, MAPK11, RFX2, LMO1, LYPD5, GRB10, SMARCD3, CALB2, SLC38A9, SHROOM1, E2F5, UST, B3GALT5, ACP7, GRINA, DHRS2, CCDC34, DYRK4, BMPR1B, PIKFYVE, MMP24, TRIM68, IL12A, SOX15, CFH, SLC26A4, SOX11, ARHGEF9, C2CD4A, TMEM92, GABRE, LGALS1, PSD3, HS3ST3B1, ADRA1D, CYP4Z1, TOMM5, PRKCQ, DYSF, ART4, SPIRE1, SQLE, SUSD2, SLX9, PLXNA2, PBDC1, NET1, HERC3, RHOBTB1, FOXB1, SIRPG, CNNM1, FAM219A, PDGFD, ARTN, ARHGAP39
Column: Table_1.xlsx-DEGs-hgnc_symbol

Genes (7): CTNNB1, RPL19, SOX2, GAPDH, LGR5, POU5F1, NANOG
Column: Table_3.docx-0-Target
Caption: transcriptional profile of 468’OE cells and hESC and pluripotency transcription factor gene sets ( **Supplementary Figure 3A**)  Primer List  Click here for additional data file

Paper: PMC8340846 (part 2 of 2)
